Gene lists read by software from the paper's tables and supplementary files (Rummagene). Names were converted to human gene symbols, whatever the organism studied; row order is not kept.

Genes (1143): RIPK3, CGNL1, SAMD4A, CTH, NAPRT, TMEM263, PRKAR2B, CAD, IGFBP5, DDX60L, SLC1A5, SCD5, KRT19, MYO1B, GFUS, CYRIA, TUBB6, PON2, HIP1R, ATP8A1, PLCH1, EPDR1, TACC1, PRRC1, OXR1, PROSER2, ITGB6, LUZP1, IFIT1, ANKRD44, PDXDC1, SHROOM3, MARCKSL1, SPAG7, TUFT1, PIP4K2C, DDX21, PTGES, STEAP3, MAP4K4, WFDC2, AHR, PEBP1, ISYNA1, INPP4B, SERPINH1, AHSA1, LIMK1, ACP3, COLGALT1, RDH10, FSCN1, GPCPD1, SAMD9L, MET, ARHGAP25, TAOK3, MDK, GRHL2, BTK, SMS, S100A16, PLEKHA5, SH3PXD2B, PLCB2, RPS6KA1, RNMT, TRMT6, DLG3, OTUD7B, SUPT16H, PLCG2, GLTP, THEMIS2, TTC39B, DTX3L, LTBP1, PPA1, ATP8B1, AFAP1L2, MMP14, KANK1, PPIB, GPT2, SNX7, NUDC, FUT8, YWHAZ, PGM3, CIP2A, ARHGAP26, TDP1, INPP5D, ACE, SNX30, RFX5, RANBP1, NUP50, LIG3, HIP1, DDX60, ABCF1, EPS8, RPS6KA3, MAGI1, RAB27B, DGKA, IGFBP3, CLPTM1L, STAT1, NDRG2, TCEA1, IQGAP2, PAK1, MLKL, DYSF, SPATS2L, PARP9, AKR1B1, CPE, ADK, GPHN, C1orf116, FADS2, EXD2, ERLIN2, ST3GAL1, FAM114A1, IGFBP2, STK26, WIPF1, SYTL4, ITPR2, ADAMTSL2, TRIP10, ERGIC1, PPP1R13B, PDCD6IP, NUB1, FN3KRP, ITGA2, S100A6, NR3C1, BASP1, FRY, IDH2, TDRP, GLS, PGK1, USP8, GBP2, SMPDL3B, PHYH, PCOLCE, ABCA3, AHNAK2, SHROOM4, LGALSL, COL5A2, USP13, WNK1, BAIAP2L1, BAIAP2, SASH3, MAP3K5, TXNRD1, BST2, ADGRG6, EML4, MAP1A, RAB34, PDLIM5, ALDH3A2, MAP2K1, ITPKB, PPP2R3A, REPS2, CNNM4, XPR1, LIMA1, TSTD1, HK2, SLC12A2, PHLDA3, ARHGAP9, PFKFB2, TBCB, CD14, TRIP6, IPO9, PSTPIP2, COL3A1, MAOA, TAP1, PREX1, CALU, EPB41L1, NLE1, ANXA4, ASPH, GJA1, CAB39L, PECR, CASP6, CCL5, MAP3K20, EGFR, DPYSL2, COL12A1, STAB1, NAPG, SELENBP1, RAB3IP, BZW2, LRRFIP2, DNAJC10, MICAL2, ALDH5A1, GAPVD1, FILIP1L, SLK, DAB2, CPT1A, DEF6, ZMYM4, WAS, GFPT1, PRKCA, YAP1, CPNE2, KPNA2, TRAFD1, FKBP15, NAMPT, NFIX, CTPS2, HMGCS1, RCN2, TANC1, PDLIM1, TTLL12, RFTN1, ACSS1, ISG15, PSMB9, ARHGEF16, KIF13B, LAIR1, LACTB2, MRC2, LIMD1, BCAT2, GOT1, TANC2, STARD10, BAG1, MAGED1, MID1, CARS1, CLIP2, CBR1, FDFT1, PCDH1, IARS1, PLCD1, ARHGAP29, MX2, TXNL1, PUS7, NKX2-1, ADA, UTRN, NOLC1, ANXA1, EXPH5, MTAP, LIG1, PTPRE, FAS, BMP2K, ALDH7A1, ALDH6A1, CARNMT1, IKZF1, DST, FAAH, SYNPO2, TLR2, GSTP1, COPZ2, EPPK1, CDCP1, ARHGAP12, JPT2, NAV2, PDCD4, TP53I3, CEACAM6, SEC24C, FAM107B, CDK2, SH2D4A, NUCB2, MBOAT2, SNCG, TMPO, CD5, PLGRKT, MARVELD2, IDE, NHERF1, ASS1, ISLR, CDH11, MXRA7, COL1A1, EPB41L5, CORO1C, GRB10, RPRD1A, SYTL2, FBXO4, PLA2G4A, WDR44, XPNPEP1, ARRB1, AHCYL2, FABP5, PALLD, S100A2, RBPMS, IRF4, NCKAP1L, PIK3CG, ARHGEF6, CXADR, GK, GPX7, CHD3, GALNT3, RIGI, CMTR1, KSR1, OCLN, AVL9, NBEA, CTSK, FAT1, MTUS1, UBE2L6, PUS1, NAT1, ATL1, ZBTB20, AGR2, SYNE1, DPP3, PHF6, TNFAIP2, GNPNAT1, FAH, ADAR, MGLL, PM20D2, QNG1, ARFGAP3, EHBP1, TPPP3, ACO1, DMD, TXN, SAMD9, STAP2, LGALS1, USP28, ETS1, DPP4, TJP1, FDPS, OPHN1, ACSF2, PON3, ACAD8, ANXA11, HSPB8, TNIK, AIF1L, S100A14, HSP90B1, GSTCD, LAMB3, ANXA2, ANK3, MSH6, ERO1B, PDZD2, GOLPH3L, LPXN, ZNF629, TRIM33, CIT, PLEKHA1, FRZB, CUL4B, ESYT2, GGCT, PLAU, GAMT, COL1A2, AKAP1, CORO2A, PLS1, CCDC25, HEATR5A, NNT, GMIP, SCEL, WWP2, NT5E, PITPNC1, STAU2, PKM, PGM2L1, AIF1, QPRT, LMOD1, UNC13B, CTHRC1, MAGI3, SDR16C5, ALDH1A1, ARHGAP15, DBN1, ALDOC, OAS3, SIPA1L2, ACOT7, MCM4, CD2AP, FNBP1, IFI16, DOCK9, CAMK1D, DSC2, XPO7, FASN, ITGB5, TBC1D2, CLDN3, STXBP1, SLC34A2, TACC3, SFRP4, FGD6, RASAL3, CDK1, LGALS3, CMPK2, ACADSB, NUDCD3, SLFN5, NIBAN1, AGFG2, RPRD2, BCAT1, EPHX1, PARP1, MACC1, CCM2, VCAM1, TBC1D8B, IFT57, RBM26, BAZ1A, DOCK8, CLIC2, ASCC3, PHLDB2, CDC42BPA, SCAF8, ARHGAP32, HLTF, SULF1, PROCR, LZIC, ECM1, RAB25, PBLD, ABI3, VWA5A, TRIM2, RALGPS2, GBP4, CHEK2, PAPSS2, CDH3, EOGT, MTHFD1, FNBP1L, TDRKH, MTMR12, SUMF2, COPG2, UBR1, JPT1, TNFSF10, PRKDC, APOL2, SPINT1, PCNA, GALNT5, KIF13A, TGFB2, SQLE, GPD1L, SFRP2, CADM1, CAMK2D, ARPIN, PDGFRL, NAPSA, BAG2, MYH10, SIAE, POR, RNASEL, GMPR2, MMP2, KRT7, RGS10, GEMIN5, SFTPB, MTARC2, RGS3, TNS3, IFIT3, USP5, IL18, ICAM1, RUFY1, DOCK10, TKFC, TJP3, SIRAL1, SORBS1, TBC1D1, MCM7, EPS8L1, ARHGAP4, NARS1, STING1, XAF1, PLAUR, GRAMD4, DPYD, CYP1B1, NRP1, PRKCQ, MVK, HTATIP2, ERBB2, FYB1, PARD3B, CPM, BSPRY, PYGL, PDIA3, KLC4, ARHGEF2, ITPRID2, GBP5, ARHGEF12, LTA4H, PCYT1A, PBDC1, ZNF185, LOXL2, LRBA, SLC15A2, CTBP2, DIAPH2, SFTPD, WDHD1, KIF11, PIR, P4HB, CPNE1, HNMT, TRIM68, USP47, MCAM, SETD7, KIAA0319L, CES1, PPM1H, PIGR, VASP, MANBA, LIPH, TAGLN2, GCLM, DENND4C, ISOC1, IKBIP, GSR, LY6E, TXLNG, SGPP2, RNF213, VSIG4, MSI2, GALNT7, LDHB, ALPL, DPY19L1, EIF2AK2, SRI, CD2, RBP1, FKBP3, NUDCD1, NSFL1C, PRKCB, IFIH1, IRF2BPL, FEN1, GCLC, MGP, PFN2, HPGD, NRP2, PTK2B, GALNT10, WARS1, SCRN1, RRM2B, F13A1, DOK2, PACSIN2, ABCC3, NES, POLR1F, CPD, HECW2, LOX, KIT, NT5C3A, MACROD1, MCM5, STEAP4, HSD17B11, ISG20, PRKD1, EML2, SNX21, OAS2, FAM3C, NFIA, HSPB1, TRMT5, CRYL1, PRTFDC1, DTNB, HCLS1, HMOX1, AFDN, AARS1, SPR, GARS1, CAB39, NKRF, FGD2, VRK1, PC, CDR2L, UBQLN4, MECOM, SORL1, ATP11A, SVIL, SNTB1, PRKG1, STAT5A, TTC9, CRIP2, SMARCA2, ARB2A, SFXN3, NECTIN4, MZB1, EPB41L3, MYCBP2, TCEAL4, G6PD, PTPN6, DEPTOR, PDE4D, FOLR1, SHE, MISP, MXRA5, HSPA4, LPCAT1, IDO1, CYB5A, UMPS, ERAP1, PARD3, NBEAL1, SPARC, PGAM5, ATP9A, TPD52, ESRP1, FCGR1A, GAS7, SLC7A5, DNAJC1, FXR2, SORD, SMARCA1, FKBP11, CLIC6, ARHGEF40, PFKP, ZFYVE1, TNPO3, ECE1, FGD4, FAF1, FCHO2, IFIT5, BLVRA, NNMT, ITGA4, NDNF, PDIA4, FCHSD2, XPO5, ESRP2, ATP7A, TTC39A, STAT6, ERO1A, PRDX5, GTF2I, CFDP1, WDR43, FNDC3B, NPC2, HSD11B1, NOSTRIN, KARS1, TC2N, DHX29, FERMT1, NCALD, KIAA1217, LYPLA2, PRKCZ, OSBPL3, FOLR2, LMO7, OSBPL1A, ANKRD50, SPART, PFKM, CCDC186, MAP2K6, PCM1, CADPS2, MX1, TMEM63B, ITSN2, SPTBN1, RCN1, NXN, HID1, PLIN3, OPTN, PPL, SEMA4D, PLAA, PYCR1, ENAH, HPRT1, PTGS1, APBB1IP, COL8A1, SH3BGRL2, CPQ, TFPI, PPFIBP1, FKBP10, CYLD, NCAPD2, CUL4A, SPAG1, MYO5B, FAP, KPNB1, KIF23, CS, SPAG9, TOP2A, FHL1, SMC2, TBC1D5, PAICS, HSPA2, RECQL, PIK3AP1, NCOA2, ITGA5, ACBD5, ASAP3, PPP1R9A, SPTBN2, PTPRK, MAP7, PRUNE1, ALDH1L2, SPATS2, TREM1, BPNT1, STK3, STRBP, USP10, PLS3, BCL2L1, DSP, DAPP1, HSPA9, IFIT2, TDRD7, ZMYM2, MTHFD2, CRYZ, COMT, ATG7, SYNE2, TESC, HMGCL, EPS15, PLOD2, DNAJC3, TMLHE, CCDC88A, SVEP1, FNDC3A, FKBP4, GIMAP4, FLAD1, ABI3BP, RMDN2, IRS1, DDHD2, ZHX2, UGDH, PLEKHG1, DDAH1, TARS1, POGLUT2, FANCI, MAPRE2, RASA2, STK39, SLC27A3, ALOX5, LPIN2, LRATD2, PTPN13, TOMM34, ALCAM, ANPEP, ACSL4, MVD, FAF2, FERMT3, GALM, SRPK1, USP14, UBFD1, SUSD2, APOBEC3G, MCM2, CARMIL1, ITPR1, NDRG1, FDXR, TXNDC17, HERC5, GALE, TTC39C, TBC1D4, HCK, GALK2, CA13, APOBEC3C, POSTN, ITGAX, TPPP, OLA1, FBXO38, GSTZ1, KIF16B, ARHGAP10, CHD8, UPP1, PTK2, CD74, LCP2, KIF21A, RHPN2, TRIO, MMP7, UBR7, RAB6B, ELMO1, ARRB2, KRT8, IMPA2, DOCK4, LAD1, DOCK2, ZFYVE19, PACSIN3, NAALADL2, LYN, CIAPIN1, EPS8L2, ALDH1A3, AOAH, TP53BP1, RCN3, CSE1L, VCAN, ADGRF5, MRC1, ABLIM1, AKR1C3, PAFAH1B3, CYTH4, CHMP1B, FBLN2, OXCT1, AK1, STRAP, XPOT, INSR, SLC44A4, PARD6B, COTL1, PTGR1, DSG2, RASSF2, ATAD2, MYO1E, SAMHD1, ASAP2, ANP32E, EPB41L2, PLEKHA2, HYOU1, TMEM163, SMOC2, ACSS2, HLA-DPA1, WWC3, AHCYL1, CCAR2, ARHGAP31, STK10, MIA2, KRT18, MSH2, PSME2, ARHGAP35, MYH11, TSPYL5, SELENOM, BCCIP, LRRK2, GSTM3, CPNE8, TBC1D24, CASP1, TRAF1, ZNF516, PPFIBP2, CAPN5, ATP2B4, DHRS7, THUMPD1, CASP10, RAB3D, SMAD2, PDIA5, FMR1, NHSL1, LSP1, GAB1, ITGA6, DNM1L, SMCHD1, MOXD1, EZR, PLEKHG3, RNASE1, GART, ATE1, BLMH, COLEC12, ACSL5, TCEA3, HNRNPF, GPI, ITGB4, ALOX15B, MAPK13, SLFN11, COL14A1, CELF2, GUCY1A1, AHNAK, ADPRH, CLMN, STMN1, FAM120C, MCM6, PDPK1, LTBP2, GMPS, TK1, SFN, SERPINB9, RAB4A, GMDS, HMGB3, SEPTIN6, LAMC2, SHMT1, SYNJ2, SYAP1, LRCH1, STAT3, BCR, WDR70, DNAJA2, FABP3, CTSH, MRTFB, CNPY3, PAIP1, GDI1, GSPT2, GOLM1, TEX2, ATP2A3, WWC1, PPP1R18, PA2G4, CYB5R1, ABCC4, SLC27A4, IGF1R, NSUN2, TOM1L2, CETN2, RALGAPA2, MSRB3, TMC5, MCM3, ERAP2, CYFIP2, PPME1, MAP1B, OCIAD2, EIF2D, NUDT2, NIPSNAP2, RBBP9, SLC16A3, PSME1, SAMD12, MYO5A, ARHGAP18, SGPL1, ME1, ASL, CKB, GBP1, MTSS1, MYH14, GBE1, CRYBG1, NLN, LIMCH1, PAG1, NCEH1, CAPS, YKT6, MYO6, THBS2, ABHD14B, LCP1, THEM4, ARHGAP5, MLPH, DPYSL3, PPP2R5A, MYO1G, CD3E, CGN, SH3BP4, KIF2A, YWHAE, CEMIP, ARSD, ARHGAP24, COBLL1, FMO5, MYO1D, PPAT, SAMSN1, TMT1A, DOCK11, ARHGAP30, CDK6, ANXA5, C16orf89, SHMT2, CAST, CARD11, GALNT6, CASP3, NIBAN2, S100P, FLT1, EZH2, CRYBG3, OCRL, HOMER3
Column: 12672_2026_4470_MOESM5_ESM.xlsx-Genes_analyzed_correlation-Genes_0_75_in_tumor_1143_genes

Genes (553): RUFY1, PPP2R3A, NOLC1, ANP32E, RANBP1, CCDC186, ERGIC1, PRUNE1, COMT, BAZ1A, IMPA2, MAP3K5, MSH2, PDIA3, RDH10, PLCH1, ZHX2, SPR, SGPL1, WDR70, FERMT1, MCM4, PGK1, RAB25, GEMIN5, PRRC1, RCN1, PHLDB2, ANKRD50, ARHGEF40, TUBB6, HSPB8, PLIN3, PROCR, ESRP2, CYFIP2, TBCB, RBM26, KSR1, PLGRKT, BAIAP2L1, TREM1, MTARC2, PTGES, GJA1, EZH2, PHF6, PPM1H, SPINT1, PLAA, PLEKHA2, LIPH, FKBP4, GFUS, PDIA4, HMGCL, THBS2, KPNA2, YWHAE, GOT1, HSPA4, EXD2, STEAP3, HLTF, HSP90B1, DNAJA2, LIG1, NECTIN4, DNAJC3, ANXA1, RPRD2, GMPR2, GLTP, MANBA, IFI16, NLE1, DPP4, FUT8, FANCI, PAICS, HSPB1, MAP4K4, GOLPH3L, PKM, NAT1, MLKL, MSH6, TMLHE, NUDCD3, TRIM2, SMC2, CEACAM6, LAMB3, PON2, NUDCD1, FGD6, HEATR5A, WWC1, USP10, IPO9, TMEM263, GGCT, MMP7, GBE1, ARB2A, TMPO, MTMR12, PAG1, STEAP4, ABCC3, PCNA, RASA2, OXR1, SLC7A5, EPS8, CYLD, CXADR, DPYD, ETS1, STARD10, PLAU, CLDN3, FNDC3B, FKBP3, UMPS, PRKAR2B, SAMD9, TPD52, NT5C3A, PGM2L1, CUL4A, UBE2L6, EPS15, IFT57, PRKCZ, DPY19L1, CCM2, LY6E, ARHGEF16, TRMT5, PLEKHG3, FEN1, CLPTM1L, RNASE1, VRK1, KIF23, CAPN5, BLVRA, XPO7, ZNF629, DTNB, ERBB2, MAOA, CAD, CSE1L, FBXO4, RNMT, CYRIA, PPAT, ZNF516, LPIN2, TRAFD1, MXRA5, IDH2, ANXA5, USP8, TOMM34, DOCK9, TMC5, PITPNC1, SHROOM3, MCM7, FCHSD2, LRATD2, ECM1, ITSN2, MCM2, PPME1, CTHRC1, TC2N, TK1, RAB4A, EOGT, CASP10, XPOT, KIF13B, GRHL2, FAM3C, UBR7, CPD, MTHFD1, MICAL2, PA2G4, STK26, COBLL1, CEMIP, FNDC3A, PPP1R13B, RBPMS, NAV2, EPDR1, ABCF1, LRCH1, TRIP10, PLOD2, GLS, KIF2A, LZIC, FDPS, MAGED1, CAST, PDZD2, DPP3, ARHGAP32, SLC1A5, STING1, S100A2, SPAG9, TRIO, PBLD, CASP6, ARHGAP10, TXNL1, KARS1, BCL2L1, PLAUR, WFDC2, PAK1, TEX2, GRAMD4, NLN, PLA2G4A, LRRFIP2, SEC24C, YAP1, DHRS7, CLIP2, AGR2, FAF2, GPI, ARFGAP3, SLC12A2, SPTBN2, PGAM5, CDR2L, GALM, ZMYM4, FKBP10, GDI1, NCAPD2, RALGPS2, CTH, XPR1, PREX1, SHMT2, CHMP1B, FAM107B, ZBTB20, TRIM33, CDH3, ISOC1, PDE4D, USP28, AHSA1, MIA2, NFIX, ACBD5, GALK2, GNPNAT1, OPTN, FAS, WNK1, PROSER2, DNM1L, PUS7, NSFL1C, ACSF2, ATP7A, TRIP6, OLA1, MACROD1, OXCT1, HMGB3, CDK1, SERPINB9, PIP4K2C, XPNPEP1, ZMYM2, NKRF, FGD4, BCCIP, CARS1, CARNMT1, LYPLA2, CIP2A, PAFAH1B3, GTF2I, PCYT1A, TOM1L2, MAPRE2, TDRD7, PRKCQ, NHSL1, MAP2K1, USP47, SPATS2, SYTL2, ACSS1, LIG3, MET, HYOU1, STAT3, PDLIM5, TKFC, CIT, S100A16, RCN2, MMP14, SNX21, FILIP1L, PARD3B, GMPS, SNTB1, SPAG7, GART, LAMC2, PDPK1, SVIL, UGDH, HPRT1, TRIM68, GAPVD1, PIGR, DAPP1, NSUN2, FLAD1, TOP2A, DPYSL2, FMR1, ERO1B, JPT1, ASPH, CDCP1, ERLIN2, SFTPB, YKT6, EPS8L1, UBQLN4, NARS1, SRPK1, CHD8, GSPT2, POLR1F, CELF2, STAU2, MCM6, ALOX15B, CUL4B, IDE, PAIP1, IGFBP2, ANKRD44, COL8A1, NIPSNAP2, RGS3, RFTN1, FDXR, NCOA2, TDRKH, KIF11, BPNT1, PUS1, WDR44, ITGA5, SLC27A3, DHX29, ACAD8, USP5, ADAR, GALNT7, XAF1, GARS1, GALNT10, HNRNPF, ASL, SPATS2L, FMO5, ESRP1, PPFIBP2, TCEAL4, RAB3D, ATP8B1, TRMT6, ATAD2, KIAA0319L, IRF2BPL, RPRD1A, ITGB6, GOLM1, MCM3, HIP1R, PDLIM1, ANXA2, ICAM1, DLG3, GPT2, STAT6, BLMH, STXBP1, LIMK1, ADAMTSL2, PARP1, SLC27A4, LUZP1, AVL9, MTAP, ZNF185, SIPA1L2, PFKP, SAMD4A, AARS1, DNAJC1, CCDC25, NAALADL2, EIF2D, GCLM, S100P, SUSD2, ANXA11, OCRL, PDXDC1, FDFT1, PDIA5, GMDS, TCEA1, RALGAPA2, UBFD1, SPART, CYB5R1, IARS1, QNG1, PPIB, USP14, NNT, USP13, RAB3IP, EML2, TTC39C, TBC1D8B, CCAR2, STRAP, PPP1R18, NAPSA, BZW2, MAP7, DSC2, JPT2, HID1, NUP50, PSME2, XPO5, PGM3, ALDOC, ADPRH, ARHGEF6, STRBP, LAD1, CHEK2, FAF1, PLEKHG1, SFXN3, TMEM163, TNPO3, MTSS1, SORD, SDR16C5, MID1, FXR2, STAP2, TARS1, LDHB, GCLC, DSG2, WDR43, C16orf89, ABCC4, SGPP2, KPNB1, ESYT2, AHCYL1, MACC1, WWC3, TBC1D1, MSI2, CPNE8, ANXA4, NIBAN1, GSTZ1, SUPT16H, PECR, GALNT6, SLK, ARHGAP31, MCM5, ITPR1, HOMER3, STK39, DDX21, CASP3, SLFN11, BAIAP2, SUMF2, STK3, MYCBP2, UBR1, PYCR1, AHR, AKAP1, YWHAZ, CPQ, BSPRY, TBC1D5, OCIAD2, EZR, WDHD1, GFPT1, SIRAL1, PARD6B, CPT1A, S100A14, PRKDC, PACSIN2, RHPN2, SCAF8, CIAPIN1, SH3PXD2B, ABHD14B, ST3GAL1, RAB34, POGLUT2, SAMD12, ZFYVE1, ELMO1, PBDC1, EGFR, BAG1, NAPG, ZFYVE19, DNAJC10, CAB39, TXNDC17, TACC1, FAM120C
Column: 12672_2026_4470_MOESM5_ESM.xlsx-Genes_analyzed_correlation-Genes_in_common_553_genes

Genes (29): CHEK2, MAP3K5, ERBB2, PRKCQ, EGFR, SLK, PRKCZ, PRKDC, TRIO, KSR1, STK26, WNK1, CDK1, RPS6KA5, CIT, STK3, LIMK1, MAP4K4, TRIM33, PAK1, SRPK1, STK39, PDPK1, VRK1, MLKL, MAP2K1, MET, BAZ1A, BLVRA
Column: 12672_2026_4470_MOESM5_ESM.xlsx-Genes_analyzed_correlation-Genes_annotated_as_kinase_29_genes

Paper: PMC12852518
